Paper: PMC8379796
Source: Rummagene, which extracts columns of genes from supplementary tables. Genes are given as human symbols even where the study used another organism, and not in the table's order.

Column: 40246_2021_Article_354.nxml--Genes
Caption: searched the literature to select target genes related to depression. As shown in Table **4**  Putative target genes of the differentially expressed miRNAs in plasma-derived exosomes in four patients with TRD compared to four healthy control subjectsADRA1BADRB1CACNA1CCREB1FGFR1GNASGRIK5HTR1ANOS1OPRM1P2RX7PDE10ANUFIP2TCF4
Genes (14): CREB1, P2RX7, GRIK5, PDE10A, HTR1A, CACNA1C, ADRA1B, TCF4, NUFIP2, FGFR1, NOS1, OPRM1, GNAS, ADRB1
